Source: Rummagene, which extracts columns of genes from supplementary tables. Genes are given as human symbols even where the study used another organism, and not in the table's order.

Genes (6): SLC10A4, RPL27, RPL21, RPL23, RPL22, RPL24
Column: npjsba201623-s2.txt--Unnamed_25
Caption: Click here for additional data file

Genes (12): RPL21, RPL29, RPL24, RPL18, RPL23, RPL27, FUT1, RPL26, RPL14, SLC10A4, RPL28, RPL22
Column: npjsba201623-s2.txt--0_00
Caption: Click here for additional data file

Paper: PMC5516858
